Paper: PMC6355777
Gene lists read by software from the paper's tables and supplementary files (Rummagene). Names were converted to human gene symbols, whatever the organism studied; row order is not kept.

Column: 41398_2019_398_MOESM10_ESM.doc-0-Gene
Caption: mouse models and 103 (23.04%) genes were related to nervous system phenotype (Supplementary Table **S8**)  supplementary Table S8
Genes (103): AKT3, ROBO3, CLU, HSPA1B, USF2, GABBR1, DRD2, GIGYF2, AKAP10, CHRNA2, SATB2, LTA, DDHD2, PEX10, PAX5, SRR, MMP9, RAB27B, DOC2A, ESR1, CPT1C, RB1, ATXN7, NGEF, CPEB1, ESR2, CACNA1C, TNF, MAFG, EPHA5, FLOT1, MAFK, DAXX, GATAD2A, APH1A, TOM1L2, NFATC3, CLCN3, CACNB2, IP6K3, CD46, NEK1, HLA-DOA, MYC, ITPR3, FES, FURIN, ARPC3, KLC1, GPSM3, TCF12, CACNA2D2, AIF1, HLA-A, PPT2, SREBF2, MDK, SYNGAP1, EGR1, RAD9B, NAB2, CSNK2B, SP2, H2BC11, USF1, RERE, CLP1, NFKB1, MOG, ARL3, BRD2, GLT8D1, CTNNA1, MAPK3, HHAT, ERCC8, LEMD2, BAG6, SOX2, MYO15A, AP3B2, FLI1, EGFL8, INA, NR1H3, RXRA, GPM6A, HLA-DQB1, TBX6, BAK1, LRPAP1, CNTN4, B2M, FGFR1, SDCCAG8, EMX1, NEU1, PLCL1, GNL3, ARHGAP1, GRIN2A, TAP1, NOTCH4

Column: 41398_2019_398_MOESM6_ESM.doc-0-Gene
Caption: 3′-UTR, and 119 SNPs were predicted to be involved in microRNA targets (Supplementary Table **S4**)  supplementary Table S4
Genes (64): ZKSCAN3, NGEF, NT5C2, PHETA2, ZSCAN23, ABT1, FOXO3, AS3MT, CLU, CENPM, BTN2A1, FXR1, ZNF592, BRD2, HLA-DRB1, STAT6, NEK4, SCAF1, HLA-DQA1, FURIN, CTNND1, DRG2, MPHOSPH9, ADAMTSL3, ZSCAN31, TNFRSF13C, ESAM, PLPP5, ATXN7, DMTF1, WBP1L, H4C1, RFTN2, SLC17A4, BAK1, TRIM26, GMIP, BAG4, BNIP3L, HLA-G, HSPA1B, MAU2, MPC2, HLA-C, HLA-A, CREB3L1, DDR1, STIMATE, WDR73, LEMD2, BTN3A1, DGKI, STAG1, WBP2NL, EMX1, GATAD2A, SUFU, SFTA2, HLA-DRA, SFMBT1, YJEFN3, ZKSCAN8, BTN3A2, WDR82

Column: 41398_2019_398_MOESM11_ESM.doc-0-Gene
Caption: controls, validated in mouse models and MalaCards directly (Fig. 4c, Table 1, Supplementary Table **S9**)  supplementary Table S9
Genes (6): SYNGAP1, GABBR1, TNF, SRR, MAPK3, CSNK2B

Column: 41398_2019_398_MOESM11_ESM.doc-1-Gene
Caption: controls, validated in mouse models and MalaCards directly (Fig. 4c, Table 1, Supplementary Table **S9**)  supplementary Table S9
Genes (8): TNF, GABBR1, CSNK2B, CACNA1C, SYNGAP1, MAPK3, SRR, NOTCH4

Column: 41398_2019_398_MOESM11_ESM.doc-3-Gene
Caption: controls, validated in mouse models and MalaCards directly (Fig. 4c, Table 1, Supplementary Table **S9**)  supplementary Table S9
Genes (7): GABBR1, CSNK2B, TNF, SRR, NOTCH4, MAPK3, CLU

Column: 41398_2019_398_MOESM11_ESM.doc-4-Gene
Caption: controls, validated in mouse models and MalaCards directly (Fig. 4c, Table 1, Supplementary Table **S9**)  supplementary Table S9
Genes (8): CACNA1C, GABBR1, CSNK2B, GRIN2A, SRR, CLU, SYNGAP1, NOTCH4

Column: 41398_2019_398_MOESM7_ESM.doc-0-TF
Caption: disrupt 12/21 TFs binding in brain/blood (Fig. 3b, c), 34 in total (supplementary Table **S5**)  supplementary Table S5
Genes (8): NFKB1, JUND, BACH1, KLF4, ESR2, KLF5, MAFK, MYC

Column: 41398_2019_398_MOESM7_ESM.doc-1-TF
Caption: disrupt 12/21 TFs binding in brain/blood (Fig. 3b, c), 34 in total (supplementary Table **S5**)  supplementary Table S5
Genes (10): TNFRSF10B, ZNF263, USF2, TCF12, USF1, EHF, PLAG1, MZF1, MYOG, ESR1

Column: 41398_2019_398_MOESM7_ESM.doc-2-TF
Caption: disrupt 12/21 TFs binding in brain/blood (Fig. 3b, c), 34 in total (supplementary Table **S5**)  supplementary Table S5
Genes (19): KLF1, KLF4, MAFG, TNFRSF10B, NR1H3, NFE2L1, ETS1, FLI1, SOX2, SP2, TFAP2C, ESR1, PAX5, EGR1, RXRA, ZNF354C, USF2, ZFX, USF1

Column: 41398_2019_398_MOESM7_ESM.doc-3-TF
Caption: disrupt 12/21 TFs binding in brain/blood (Fig. 3b, c), 34 in total (supplementary Table **S5**)  supplementary Table S5
Genes (8): SP2, TCF12, KLF4, NFE2L1, NFKB1, SOX2, JUND, ETS1
